Source: Rummagene, which extracts columns of genes from supplementary tables. Genes are given as human symbols even where the study used another organism, and not in the table's order.

Genes (78): ABL1 ANXA1 AREG CA9 CCN1 CD160 CD207 CD27 CD48 CD70 CDKN1A CEACAM1 CEACAM5 CPE CRNN CTSV CXCL13 DLL1 EGF EPHA2 ERBB2 ERBB3 ERBB4 ESM1 FADD FASLG FCRLB FGFBP1 FLT4 FOLR1 FOLR3 FURIN GPC1 GPNMB GZMB GZMH HGF ICOSLG IFNGR1 IGF1R IL6 ITGAV ITGB5 KITLG KLK11 KLK13 LY9 LYN LYPD3 MIA MSLN NECTIN4 PODXL PPY RET RSPO3 S100A11 S100A4 SCAMP3 SDC1 SEZ6L SPARC TCL1A TFPI2 TGFA TGFBR2 TLR3 TNFRSF19 TNFRSF4 TNFRSF6B TNFSF10 TNFSF13 TXLNA VEGFA VIM WFDC2 WIF1 XPNPEP2
Column: 12967_2024_4951_MOESM1_ESM.docx-1-Serum; 12967_2024_4951_MOESM1_ESM.docx-1-Urine

Paper: PMC10967215
